Paper: PMC4562566
Source: Rummagene, which extracts columns of genes from supplementary tables. Genes are given as human symbols even where the study used another organism, and not in the table's order.

Column: phy20003-e12480-sd1.docx-0-SLC26A3
Caption: Kit (Finnzymes, Espoo, Finland). The primers employed for real time PCR are listed in **Table S1.**
Genes (8): SLC26A8, SLC26A7, MUC5AC, CFTR, SLC26A4, SLC26A9, SLC26A11, SLC26A6
